Paper: PMC12680192
Gene lists read by software from the paper's tables and supplementary files (Rummagene). Names were converted to human gene symbols, whatever the organism studied; row order is not kept.

Column: pone.0337741.s004.docx-0-Master_Regulator
Genes (16): B2M, CCL1, CSF2RA, CXCL16, DNAH8, IFNGR1, IFNL1, IFNL3, IGF2, IKBKG, IL9R, MAPK13, TBK1, TLR3, TNFSF8, VEGFC
